Paper: PMC11377774 (part 5 of 9)
Source: Rummagene, which extracts columns of genes from supplementary tables. Genes are given as human symbols even where the study used another organism, and not in the table's order.

Column: 41467_2024_51767_MOESM5_ESM.xlsx-CD4T_mem-gene
Genes (288): GIMAP1, TNFAIP3, ANKRD12, CD6, CCR7, SAMSN1, DENND2D, EEF1B2, LY6E, RPL13A, PABPC1, ISG15, RNASET2, CYTIP, SLC38A1, JUNB, TAGAP, PTP4A1, CYTH1, RPL13, RPL10, DOK2, FOXP1, RPS9, RPL21, HSPA9, RPL38, CSRNP1, LITAF, HBP1, HSPD1, HLA-A, BIRC3, ICAM2, CYBA, IL6ST, AAK1, MT-CYB, JAK1, SRGN, CALM1, RPL39, RPS21, RPS15, RPL18A, DUSP2, RIPOR2, CD96, MSN, GTF2B, CD28, MT1F, DUSP1, PIK3R1, RPLP0, LIMD2, DDX21, TAPBP, CRIP1, SF1, BACH2, NR3C1, OXNAD1, STAT1, NOP53, EMP3, IVNS1ABP, FOSB, SARAF, DDX3Y, FXYD5, RPL14, ATM, FTH1, CLEC2B, SOD2, MT-ND4L, RPL8, MT-ATP8, WIPF1, STK17A, ANXA1, HCLS1, SOD1, TPT1, RPL41, RPL32, DEF6, ATP1A1, EEF1G, IDS, NFKBIA, RPL9, SAT1, RPS3, ARID5B, ITK, EMD, RNF149, IFRD1, NDUFV2, MT2A, SQSTM1, CNN2, HSPA5, PDE4B, IRF1, IL27RA, LDHA, RPL22, PLAC8, PRRC2C, FCMR, IL7R, FAM177A1, GIMAP7, TC2N, MBP, HLA-B, SELL, PRMT2, TMSB10, TRIM22, PTGER4, RPS5, MT-ND2, ARHGAP45, ZFP36L2, RELB, RPSA, RPS14, RPL34, RPL35, ZYX, EML4, IFITM2, COTL1, IFITM1, CD27, RPL12, CD69, CD7, DDX24, HLA-E, RPL11, IDI1, ADGRE5, EIF4A3, RPS18, BCAS2, RPL30, HIF1A, RPLP1, ZC3HAV1, DCXR, PHF1, SBDS, NR4A1, GSTK1, RPS16, SMCHD1, RPS27, TSPYL2, PTPRC, RGS1, PIM2, SCML4, GPX4, CD48, CD44, S100A6, STK17B, TSPYL1, MT1X, AKAP13, MCL1, DDIT3, RPL27A, CCNH, HLA-C, HLA-F, NAMPT, RGCC, VIM, S100A4, SOCS3, MT-ND4, RPL36A, CD5, CDC42SE2, GIMAP4, RPLP2, YPEL5, ZNF331, CIB1, RPS6, RPS27A, IL32, PSMB9, RPS19, NDFIP1, GPR183, RPS20, ARID5A, LEPROTL1, MT1E, NR4A2, FOS, SP100, SRSF7, KLF2, TUBA4A, LSP1, RPS25, CLDND1, TOMM7, RNF213, MYADM, NOP58, RPS24, FYN, CYCS, B2M, CD55, RPL36, IKZF1, MT-CO3, SH2D2A, RPS2, RPL10A, RPL23A, CLEC2D, PLAAT4, EZR, CITED2, ICOS, GYPC, SELENOK, USP36, MT-ND1, STK4, RPL3, FLT3LG, MT-ND3, SPOCK2, ABLIM1, GZMM, TSC22D3, MBNL1, ZFP36, PDCD4, STAT3, MGAT4A, HINT1, SLC2A3, RPS29, DNAJB9, PRKCH, RPL19, DNAJA1, TMEM243, PIM3, GPBP1, REL, NOSIP, MT-ND5, CREM, CNBP, NFE2L2, G3BP2, MT-CO1, S100A10, PPP2R5C, RPS28, SIGIRR, BAZ1A, AREG, RPS12, PPP1R15A, PIK3IP1, CXCR4, JAK3, RPS15A, MAT2A, NFKBIZ, SH3KBP1, BTG1, ARPC1B

Column: 41467_2024_51767_MOESM5_ESM.xlsx-Treg_diff-gene
Genes (328): SQSTM1, MRPS6, PIM1, CXCR4, RPS18, RHOG, MT-CYB, RPL8, FTH1, MT1X, DOK2, RPL30, RPL9, MAGEH1, MT2A, DNPH1, CD28, CD48, RPL36, SP110, FCMR, MT-ND5, MT-ND3, PKM, FLT3LG, RPL18, RSL1D1, ARID5B, RPS26, SAT1, RPL36A, LEPROTL1, RPL29, IFI6, HCLS1, CYTIP, SRGN, ETS1, RPLP2, RPL10A, MYL12A, STK17B, MAT2B, HAX1, M6PR, TSTD1, GYPC, RPL36AL, RPS19, CYCS, SIRPG, STK4, MX1, CD44, CDC42, PSME2, RPL7A, SH2D2A, CD5, PABPC1, IL16, MIF, CYBA, IL27RA, RGS1, RPL11, CIB1, CAST, MAGED2, PRKCH, RPL37A, FAM177A1, GNG2, ABHD14B, NDFIP1, PLAAT4, RPL24, REX1BD, CLEC2D, PRMT2, RPL21, CALM1, TSC22D3, DCXR, OCIAD2, RPL13A, JUNB, ISG15, RPS12, RPS25, CALR, RPL27, ITM2B, RPS8, STAT3, CTLA4, TNFAIP3, B2M, BTN3A2, ALDOA, SKAP1, VAMP8, CSTB, RPL18A, CRIP1, HINT1, SBDS, RPS4X, NFKBIA, GPR183, TMSB10, ICAM3, ZFP36, RPL41, EMD, RPS7, SELENOK, ZFP36L1, IDS, CLEC2B, RPL35A, IL32, DEF6, TPI1, ICOS, SPOCK2, RPL12, ISG20, RPL10, IDI1, WBP2, TIGIT, RPS29, ICAM2, LITAF, OXNAD1, EEF1B2, NOP53, RAP1A, COMMD6, IRF1, MT-ND1, GIMAP1, BTG1, EEF1G, RPS4Y1, GNG8, RPL27A, NECAP2, NR3C1, REL, COTL1, BST2, RPS27A, RPS21, ARID5A, RPL17, TNFRSF4, CREM, RPS2, RPS10, RPL37, CD164, RPL4, SNX9, GBP2, SELL, IRF7, TNIP1, NFKBIZ, ATP6V0E1, UQCR11, FXYD5, PEBP1, SAMSN1, CUTA, SYNGR2, FOXP1, CDC42SE1, LIMD2, RPL15, BCAS2, YPEL5, RPL14, PIK3IP1, NDUFV2, EML4, PPDPF, ATM, SARAF, RPL13, CCNDBP1, WIPF1, CCR7, RGCC, LY6E, RPS24, RPL23, RPSA, SESN1, ABLIM1, HLA-E, RPL26, RPL23A, ID3, SIGIRR, TAP1, MT-ATP8, ZYX, LSP1, SOD1, IL6ST, RPS28, CD6, KLF2, TPT1, TNFRSF25, PBXIP1, SP100, STK17A, TNFAIP8, RPL3, TSPO, FYN, HLA-F, GSTK1, MZT2A, RPS23, RPS6, PSMB8, SERPINB1, BIRC3, STAT1, CD7, LBH, GIMAP4, RPS20, TRIM22, MT-ND4L, R3HDM4, HLA-C, RPL19, IFITM1, TNFRSF1B, SH3KBP1, PSMB9, NR4A2, TAGAP, RPL32, GZMM, MCL1, CD69, RPLP1, RPL34, CNN2, RCAN3, BIN1, RPL38, CARD16, GIMAP7, CD37, FOXP3, ZNF331, SLC2A3, IVNS1ABP, S100A4, PELI1, GPX4, PIM2, DENND2D, RPL6, ARPC1B, ANKRD12, IL2RB, RPL28, TAGLN2, RPL5, RPS9, BATF, CSK, S100A10, EMP3, CORO1B, RPS16, HLA-B, RPS14, RPS3, RPL35, UBA52, HBP1, BIN2, CD27, SCML4, CD55, CFLAR, TMSB4X, TPM3, RPS15, HLA-A, CORO1A, EEF1A1, PFDN5, RPL39, ARPC2, RPS15A, UBE2L6, TOMM20, TUBA4A, EIF3G, MT-ND2, TNFRSF14, IFITM2, RPS13, RHBDD2, TOMM7, CNBP, S100A6, NOL7, YWHAB, FAU, SMS, ARL6IP5, EZR, EDF1, CSRNP1, RPS5, RPS27, RPL22

Column: 41467_2024_51767_MOESM5_ESM.xlsx-Treg-gene
Genes (468): TNFRSF4, RAP1A, S100A6, FCMR, SLC3A2, SIRPG, CCND2, IFITM2, LY6E, ATOX1, ARHGDIA, FOSB, VDAC1, NAA10, ATP5MC2, SNU13, MRPS6, PRR13, CD164, SRSF8, UBC, MT2A, PSMB10, PFN1, ITK, REX1BD, GALM, ENO1, SEC11C, FAS, CD82, PELI1, HSPA1A, CLTB, HLA-A, NFKBIZ, GTF3C6, BTG1, TAPBP, TMEM258, SRGN, RORA, FYN, PRNP, CHMP2A, NHERF1, ARHGAP9, STARD7, TAP1, WIPF1, CDKN1B, LBH, LAIR2, TUBA4A, HCLS1, CTSB, CXCR6, IL2RB, NDFIP1, MT-CYB, SIGIRR, IL2RA, ARL6IP5, PPP1CA, PIM1, IFI6, ADRM1, TIGIT, CIB1, HTATIP2, POLR2L, PPDPF, NCF4, S100A4, DEF6, EDF1, ANXA7, SCAND1, OTUD5, CLEC2D, IL7R, GLUD1, LMNA, PBXIP1, SNX17, MYL6, NOP58, ZFP36, CALR, SLFN5, S100A10, ISG20, WBP2, SUB1, CLDND1, JPT1, DNPH1, REL, LDHA, TANK, SQSTM1, TYMP, APOBEC3G, VAMP5, JAK1, DYNLRB1, NDUFC1, ZFAND5, KLF6, LAPTM4A, HLA-B, SNX9, PRELID1, CD7, EMD, AIP, CAPZB, PIK3IP1, RCAN3, LGALS1, GYPC, NAMPT, AHNAK, NR4A2, CD28, GNG2, LRPAP1, TAGLN2, SSR4, SAMSN1, RBPJ, RGS1, ARPC5L, PTTG1, RPL8, RHBDD2, HM13, SRSF7, NUDT5, TOMM7, MAP4K1, COX5A, USP15, IQGAP1, LITAF, RNF213, STK17B, IDI1, TPM3, CLIC1, CUTA, BCAS2, RGCC, LIMD2, CFLAR, CSTB, MESD, HLA-F, RABGAP1L, IFI27L2, MYH9, SHISA5, OXNAD1, CTSC, SSU72, TENT5C, RPS27L, PPP1R18, PMAIP1, ANXA2, STAM, CD2, MCL1, MRFAP1, TNFRSF1B, CST7, FOXP3, MYL12A, SH3BGRL, SCAMP2, BTN3A2, ICOS, CYBA, SOD1, IGFLR1, LTB, TMSB10, FXYD5, RTKN2, IL32, REEP5, SPTAN1, SH2D2A, YWHAB, EPSTI1, CORO1A, CNBP, CD27, BIRC3, SNX6, SP100, STAT3, FAM177A1, CMTM3, RPL36AL, XAF1, SDF4, CLEC2B, GADD45GIP1, ODC1, ARID5B, FKBP1A, LIMS1, ARID5A, R3HDM4, WDR1, LCP2, EMP3, SRI, ANXA5, DUSP1, NFE2L2, ARPC2, ACTB, IRF7, SAMHD1, SELENOW, ACTN4, EIF3G, CTSA, RHOC, DHRS7, PSMB9, ZBTB38, SLC2A3, DOK2, PIM2, RHOG, BST2, CMC2, NDUFV2, MSN, ITM2B, UBE2D2, STAT1, SPOCK2, CRIP1, CMTM6, MIF, TMSB4X, SELL, PSMB3, FTH1, UBE2N, TNFRSF18, TNFRSF25, NDUFS5, CD53, PLP2, ARPC1B, PSMB6, CASP4, LAMTOR4, PEBP1, MT-ND1, COTL1, TPM4, TTC39C, MT-ND5, OAS1, CHST11, CCNDBP1, ANKRD12, IL2RG, SOCS1, IL10RA, BTG3, AKNA, STING1, PSMB8, FOXN3, MGST3, SAT1, UBE2L6, FOXP1, NDUFA6, SH3KBP1, UGP2, TXNDC17, SELPLG, SYNGR2, SKAP1, RPL12, PRKCH, CD48, DDX24, LAPTM5, STK4, TPR, DYNLT1, PIM3, IL6ST, DUSP2, HPRT1, PCED1B, NOL7, ICAM3, TMC6, ISG15, PGAM1, CALM1, VIM, AKAP13, GPI, TSC22D3, ZFP36L1, PSME2, NR3C1, GPRIN3, CD5, CAST, PRDM1, TMEM219, ATP6V0E1, YPEL5, MT-ND3, TMEM50A, C14orf119, CXCR3, CAP1, NICOL1, NCOR2, CTSS, HSPA8, DRAP1, ARF5, NPC2, NSD3, FKBP8, ITGB1, CORO1B, CLTA, FAM110A, CCR8, VMP1, DUSP4, SMS, PDE4B, PHLDA1, FLNA, ZNF331, PRDX1, CSK, TRAF1, TMED9, MAT2B, UQCR11, DNAJA2, GBP5, BIN1, PPM1G, HLA-C, ALDOA, CSRNP1, ACP5, SERPINB1, IRF1, TBC1D4, PDIA6, CDC42SE2, PKM, CYCS, IFITM1, TBCB, ADAR, TNFAIP3, TSPYL2, ARF6, GNB2, PSMD8, MAGEH1, NFKBIA, CASP1, CNN2, MX1, TNIK, NRBP1, HINT1, RPS15, ICAM2, SELENOK, RHOF, CD44, LAMTOR1, ZYX, B2M, RPS26, TRIM22, LRP10, TNFRSF14, OAZ1, TNFRSF9, HCST, JUNB, TSTD1, CTLA4, LSP1, EML4, CD58, DDOST, TNIP1, MARCHF3, NME3, PSME1, SOCS3, GAPDH, POLR3GL, MPHOSPH8, CREM, PPP1R15A, HERPUD1, COX5B, PHF11, GBP2, POU2F2, PGLS, G3BP2, GSTK1, GK, SURF4, SH3BGRL3, KRTCAP2, IDS, COX14, CARD16, PARK7, GPX4, CDC42, CALM3, ECH1, MRPL41, PHPT1, HLA-E, ARHGDIB, WDR83OS, PAK2, OPTN, VAMP8, PHTF2, CYTIP, ZNF706, ITGB2, SUSD3, OST4, MT1X, RPL36, HNRNPLL, SYNE2, GLRX, NT5C3A, EZR, OSTF1, BATF, TPI1, LGALS3, DNAJA1, CKLF, GADD45A

Column: 41467_2024_51767_MOESM5_ESM.xlsx-CD8T-gene
Genes (176): CD3G, RPS9, EIF3L, SIT1, RGS10, RPL29, MAD1L1, RPL15, RPLP2, RPS27A, STK17A, LAT, TBC1D10C, RASSF5, RPS15A, A1BG, TMIGD2, AP1M1, RPL39, BCL11B, CNN2, RPSA, LCK, MARCKSL1, DENND2D, CD3D, SEPTIN1, LIME1, ANXA2R, LAPTM5, CRLF3, RPS13, RPS11, RPL13A, EEF1A1, ANKRD44, TPT1, UBA52, ACTN1, RPL36A, EEF1B2, SEPTIN9, RPL34, SPINT2, AOAH, LSP1, STK17B, ANTKMT, RPL37, HSP90B1, RPL10, NREP, GPSM3, THEMIS, UXT, IL7R, CYFIP2, CABIN1, CCND3, RPL4, RPS12, CLEC2D, RPL35A, TOX2, APEX1, RPL7, CD96, RPS10, RPS19, RPL21, NACA, ARPC5, TRAF3IP3, LIMS2, RPS2, PECAM1, RPS4X, PAXX, RPL12, RPL18A, ALKBH7, RPS5, CD7, RPS3A, RHOH, TMSB10, RPL7A, STMN3, ARMH1, RPL3, ABLIM1, RPL27A, GZMM, RPS6, RPS16, RPL19, RAC2, RPL10A, CCR9, ITM2C, SEPTIN6, TMEM123, GRAP2, CORO1A, RPL9, RPL24, EIF3E, RPL26, SLC25A5, RPL32, FLT3LG, RPS23, ZNF22, TMEM14C, LRRN3, RBL2, AIF1, ZNF428, RPL13, UQCRB, COTL1, EEF2, FBL, RPL5, RPL17, RPS8, CD3E, H2AC6, OXNAD1, RPS3, COA1, EEF1D, ATP6V0E2, CD8B, EIF3F, HMGA1, LCP2, RPS21, ATP5MG, PRMT2, LSM4, BIN1, RPS18, TKT, SOX4, FAAP20, RPS28, RPL23, SATB1, SIRPG, ORMDL3, ZAP70, ARRB2, RPL38, RPLP0, RPL37A, EEF1G, CD8A, RPL31, RPL28, LBH, RNF167, RPL11, FTL, EVL, STMN1, ABRACL, RACK1, RPL18, ETFB, RPL27, CHI3L2, RPL22, RPL23A, PCBP2, RPS24

Column: 41467_2024_51767_MOESM5_ESM.xlsx-CD8T_mem-gene
Genes (344): CNBP, BTN3A2, TUBA1A, CCL4L2, NHERF1, CST7, AOAH, CRIP1, BST2, NEU1, SH2D2A, PDCD1, GZMH, AMD1, CTSW, RELB, REX1BD, S100A4, SLBP, ELF1, CKLF, LYAR, ZFP36, OAZ1, HLA-C, EZR, EMP3, CDC42SE2, GNB2, TNFRSF1B, FOS, EIF1, IQGAP1, SERTAD1, CCNDBP1, MYL12A, MYADM, HLA-DQA1, HCST, PLP2, SAMD3, DNAJA1, NKG7, TIGIT, IDS, CIB1, MT-ND3, VPS37B, HSPA9, PRF1, KLF6, WIPF1, GLIPR1, PSMB10, ARL4C, RAC1, DUSP4, MT-ND4, CD99, RANBP2, DHRS7, UBB, GPR183, TUBB4B, IRF1, HNRNPUL1, RBM8A, TMEM50A, UBC, ISCA1, BTG1, BTG2, HLA-DPB1, CLEC2B, IL2RB, PITPNC1, DUSP2, ARPC5L, HLA-A, TERF2IP, PTPN22, FAM177A1, HLA-DRA, CD8A, IL10RA, CD48, COTL1, CAPN2, SLC38A1, TNFAIP3, RHOH, ARL6IP1, NFATC2, SSU72, PTGES3, CRTAM, IKZF3, ACTN4, MT2A, FOSB, DDX24, G3BP2, PBXIP1, HERPUD2, APOBEC3G, RPL36AL, TAPBP, HLA-DPA1, CBLB, GPR65, PLAAT4, PTPRCAP, COQ10B, FCMR, RGS1, MT-ND2, EIF4A3, SRSF2, DNAJC1, RABGAP1L, SRGN, GIMAP7, STUB1, HLA-DRB5, TUBA4A, PNRC1, PPP1R15A, CSRNP1, SYTL3, EMB, BRD2, MAGOH, NFKBIZ, CSTB, SS18L2, JUNB, ARHGAP9, ISG20, CD44, CD69, PITHD1, EMD, ATP6V0C, HSPE1, LGALS1, YPEL5, LYST, RAB5IF, HLA-F, NFKBIA, CD74, ARF6, RGS2, CCNH, REL, DOK2, KLRG1, CDK2AP2, OPTN, CYBA, ZYX, SURF4, PIK3R1, FLNA, RNF213, ARF4, TSPYL2, STOM, KLF2, IFRD1, ZFAND5, DNAJB1, CNOT6L, SYAP1, TSPO, GTF2B, RNF166, ANXA1, TRAT1, PYHIN1, ODC1, SBDS, GUK1, GSTP1, MCL1, DDIT3, SAT1, HSPA8, GCC2, UTRN, GADD45B, PPP1R2, NOP58, NRBP1, S100A6, IDI1, REEP5, GZMA, MRPL18, GIMAP4, HSP90AA1, B2M, CCSER2, SIGIRR, PIM3, CCNL1, HMGB2, MT1E, SELENOK, SHISA5, HLA-B, MAP3K8, ANXA5, LITAF, CCL5, MT-ND4L, ARID5B, DEDD2, KMT2E, SRSF7, IER2, HLA-E, PSMB9, PSTPIP1, HSPA1B, HSPA1A, CMC1, MT1F, CACYBP, AKAP13, UBE2A, MT-CYB, S100A10, JUND, XBP1, JAK1, CEMIP2, USP36, PPP2R5C, BTG3, BCAS2, ITGB2, HLA-DRB1, SRPRA, SLC2A3, TECR, RNF114, PSME1, TAGLN2, ADGRE5, CLIC1, PLEK, CFLAR, TSC22D3, NR4A2, SAMSN1, RNF19A, CTSC, DNAJB6, TMX4, GABARAPL1, EML4, RUNX3, RASAL3, MAP1LC3B, AHNAK, ARHGDIA, ANKRD12, RESF1, SUN2, GABARAPL2, LSP1, DDX3X, H4C3, CYCS, HSPD1, H3-3B, GZMK, DNAJB9, CITED2, AKNA, AP3S1, ANXA2, MAPK1IP1L, STK4, RGCC, CALM1, ZFP36L2, CLDND1, WNK1, HSP90AB1, HNRNPLL, EIF5, HERPUD1, FTH1, ZNF331, MYH9, PHF1, SH3KBP1, ALOX5AP, CCL4, HLA-DQB1, CXCR4, AHSA1, SRRT, SOD1, SH2D1A, SQSTM1, GNG2, MT-ND5, MBP, NAA50, XCL2, MRPL10, JUN, IL32, HSPH1, ZBTB1, JMJD6, TAGAP, TAP1, FYN, PARP8, HSPA5, ZFAND2A, TC2N, RAB8B, GZMM, APMAP, HBP1, IFNGR1, CREM, DUSP1, PDIA3, TENT5C, RAB1B, LY6E, CCDC85B, ARF1, MT1X, MT-ND1, IFNG, LMNA, DDX3Y

Column: 41467_2024_51767_MOESM5_ESM.xlsx-CD8aa-gene
Genes (562): NDUFA1, SEC61G, ACP1, PSMB6, H3-3B, MARCKSL1, TUBB4B, CAPZA1, COX7A2, NHP2, UBE2J1, GLUL, ALDOA, SYPL1, SET, PDIA6, STMN1, CHD4, LIMD2, UBE2A, CANX, GPI, RPA3, ADAM10, ITGA4, SNRPE, NR4A1, CLIC1, SUPT4H1, ILF3, PRKCH, SEM1, CD82, SATB1, PTPN2, CD27, DYNLRB1, RBM8A, ATP5PF, HMGN3, LMBRD1, RTN4, SRP9, PSMB1, DR1, WSB1, PRDX2, SNRPB2, CCNI, RAP1A, CSNK1A1, COX20, HNRNPM, EIF4E, ATP5ME, EIF3I, PCBP1, SRSF9, LBR, SERF2, ITGAE, PTPN6, CNOT7, SON, PSMA5, JPT1, C12orf57, UBQLN1, HNRNPD, UQCRFS1, PHB2, IK, BACH2, ZNHIT1, DCP2, MAPRE2, METTL26, RANBP1, HNRNPC, SRSF10, GHITM, SEC62, NDUFB4, ROMO1, ZNF292, DCAF7, MEA1, TERF2IP, RHBDD2, ARHGEF6, SRRM2, CD8A, HNRNPH1, NDUFS6, MDH2, OSBPL8, UQCRC1, SUMO1, BBLN, TMPO, CCT7, DYNLL1, TMEM263, SELENOF, PKM, SH2D2A, GSTP1, RAD23A, PARK7, CD99, PSMB3, EZR, HP1BP3, RALY, MAGOH, RAD21, YWHAE, NUCKS1, MAPRE1, GDI2, THOC7, ARF1, ADRM1, SYF2, YWHAQ, ARID4B, NAP1L4, NDUFA5, TRAM1, LCP2, SEPTIN7, ZNF207, HMGN1, LZTFL1, TMEM50A, CHCHD2, IKZF2, FDX1, POLR1H, SPCS1, HSP90AB1, ROCK1, UQCRQ, THYN1, EIF5, CAMK4, RPIA, MOB1A, MTA3, SLAMF1, PDCD1, ATP6V0C, CAPZA2, UBL5, EIF5B, ATP5PD, SLC38A1, TAF9, PAK2, ATP6V1G1, EIF3A, DARS1, H2AC6, CACYBP, BNIP3L, CD1A, SUB1, HNRNPA0, PPP4R2, NFATC1, ATP5MG, PPIA, SUMO2, RHOB, ATP5PB, FABP5, NDUFAB1, CCT8, RBMX, NDUFB3, SCAND1, COX7B, PSMB2, HNRNPR, NDUFB2, TOP1, PCMT1, TUFM, ATP5F1B, POLR2G, H3-3A, UBB, PSMA7, PSMD7, MACROH2A1, SF3B6, RABAC1, NDFIP1, SNRPG, MRPL41, NUDC, YBX1, MRPL54, SFT2D1, H1-10, TRA2B, DDAH2, PDCD6, TUBB, EIF3M, TRAPPC1, ELOB, CGGBP1, MDM4, ARPC3, SEPTIN6, PCBP2, PFDN2, USP11, DMAC1, CD52, TMEM256, CFL1, AQP3, CD1E, TOX, RBM42, PNN, RBBP6, TXN, LCP1, SH2D1A, ATP5F1E, EIF1B, RBX1, CHORDC1, GTF2A2, PRDX1, SNRNP70, HNRNPA1, APBB1IP, AP2M1, ARID5B, PEBP1, CD2, SOX4, SF3B2, YWHAZ, VDAC1, IDH2, SRSF3, MIEN1, CALM2, LDHA, UQCRC2, GADD45B, UBE2B, ALOX5AP, PSMD8, ACTR2, ZC3H15, RNASEH2B, ADH5, CBX3, CDCA7, CKS2, NT5C, MINDY2, COX8A, PGK1, COX5A, G3BP1, SF3B4, GPX4, S100A11, CDC37, NUCLEOLIN, RBM3, SELENOT, ACADVL, MDH1, GMFG, TALDO1, RAD23B, ELF1, TCEA1, CEP57, PPIB, JUN, PSMD6, PRMT1, MIF, EIF4H, HNRNPL, MRPL52, ATP5MK, CCT2, ID3, HSPB1, PGM2L1, ENO1, UBE2I, PPP4C, PABPN1, EWSR1, NDUFB6, IRAG2, ITM2A, MRPS34, GRB2, CNIH1, RAB7A, SOD1, ELOVL5, FYRD1, PRPF40A, KIF5B, RBM17, VIM, IKZF1, LIMS1, LUC7L2, PRP4K, HSPH1, SRP14, GNG5, TSC22D1, SMIM24, ITM2C, KDM5B, MTDH, PAPOLA, HMGN2, PTPN7, NDUFA13, UBE2N, LSM2, LPXN, HBS1L, BANF1, RNF7, CAPRIN1, THRAP3, ATP5F1C, BEX3, DNAJB1, HIVEP3, H1-2, SRSF2, SLC25A3, OSTC, NONO, TMA7, TBCA, PSMD4, YTHDF2, UBXN4, SFPQ, C11orf98, VASP, PSMA4, SRSF4, HNRNPA3, FDFT1, HSP90AA1, HDAC7, MORF4L1, HNRNPK, CCT5, SMAP1, C19orf53, LAMTOR5, EIF5A, UBA2, ACTB, DNAJC8, CIAO2B, TAX1BP1, MRPL16, PPP1R15A, GRSF1, MRPS6, TPI1, SELENOH, SLTM, BZW1, PARVG, LSM5, ATXN10, PTP4A2, PRKAR1A, DAD1, STRAP, ZNF22, MEAF6, DNAJC15, PPP1R12A, YY1, NOP10, FKBP4, SKP1, SMARCB1, TWF2, LEF1, IL2RG, NDUFAF3, SDCBP, OTUB1, DDX39A, JUND, UGP2, CD38, XRN2, TMBIM6, SRP72, PFN1, TFDP2, MYB, HDAC2, GNAS, CPSF6, SNRPD1, M6PR, MPC2, RTKN2, SNRPD3, CD3D, SLC3A2, SNRPF, COX6B1, CENPV, HSPA8, RAN, LRRFIP1, MOB4, KTN1, PTMA, RBBP4, PTBP1, HSPE1, ERH, CCT3, KHDRBS1, CAMTA1, RBM25, TUBA1B, VCP, ST13, AKR1A1, IMP3, CSNK2B, GNG4, SRGN, PAIP2, TCP1, SSBP2, ATP5MF, EIF4A1, PET100, HNRNPDL, MAGEH1, XRCC6, TIAM1, METTL9, SRSF11, ILF2, BTF3L4, KRAS, ARHGDIB, COXFA4, PHF14, AIF1, POMP, RGS2, TESPA1, SEPHS2, COX6A1, ENY2, SAP18, SPN, PUF60, DDX18, CDK2AP2, TCF7, PTPN22, NUCB2, HNRNPA2B1, GAPDH, RCSD1, SPCS2, NUTF2, NCOR2, STIP1, ABI1, RUNX1, SYNCRIP, GTF3A, RTRAF, AIMP1, BCCIP, MLF2, CCT4, GTF3C6, DECR1, SPINT2, UBE2L3, DCTN3, STMP1, TMEM160, NDUFA12, PPP2R1A, HNRNPU, CD28, GATA3, COX6C, TXNL1, SCP2, TMCO1, DBI, CELF2, TMED10, WDR1, PSMB7, RNF181, ANP32A, NDUFS7, RAB8B, CCT6A, SEC61B, RPAIN, RCN2, AIP, BUB3, ATP5MC3, IKZF3, EIF4G2, RHOA, PPP2CA, HSPA4, TAF7, ACTG1, RAB11B, SH3BGRL3, ATP5F1A, HCST, SLC25A5, NDUFS5, RNF149, FXR1, PSMA6, COPZ1, MRPL51, NDUFS3, TCF12, NDUFA6, SERBP1, NCOR1, ANP32E, COPE, SNRPC, DUSP2, TOX2

Column: 41467_2024_51767_MOESM5_ESM.xlsx-T_agonist-gene
Genes (311): PPDPF, RPS26, LAT, RPL17, PIM2, CLPP, SLC25A6, IL16, ABLIM1, RPL30, GYPC, CMTM7, MSL3, SMAP1, RPS12, RPS15A, TNFRSF1B, APEX1, RPL39, RPL8, PRMT2, CD5, RPL24, ARPC5, DENND2D, RPS23, RPL36, RPS20, DNPH1, TMSB4X, PFDN5, RPL28, COA1, RPL27A, ARPC1B, LAPTM5, ANXA2R, UBE2D2, TOX2, TESPA1, VDAC1, LAMTOR4, WDR1, CLEC2D, RPLP0, MYL6, PKIA, MT-CYB, APRT, COX7C, SELL, RPL5, SARAF, PRKCH, TGFBR2, ITFG1, RASSF5, LBH, ARHGEF6, PTPRC, RPS21, MAGED2, CNIH1, ATM, UBE2L6, ITGB2, TMIGD2, TPT1, IFITM1, RPS24, STK17A, CPNE1, RPL29, CAPG, SPOCK2, RPL10A, GAPDH, RPL12, CHD3, GPX4, PIK3IP1, KRTCAP2, LSP1, PKM, RPL3, IFITM2, EDF1, CD27, CAP1, PAK2, RPS3A, PRMT1, SAT2, RPS6, SUB1, ABRACL, RPS5, TMEM258, RPSA, EVL, LCP2, WDR83OS, TOMM7, RANBP1, RPS28, SSR4, RPL38, FLT3LG, TSTD1, HINT1, RPL35, CD6, PPP1R18, PSMB9, GPI, LIMD2, SP110, RPL36A, MT-ATP8, MLLT3, TRIM22, CNN2, RPS19, TUBA4A, SIRPG, TPM3, EIF3G, RPL26, CD44, ARHGAP30, LEPROTL1, RASAL3, RPS8, RPL7A, TMSB10, COX4I1, RPS2, IL2RG, CSK, RBM3, CCNI, LIMS2, ETS1, UBA52, RPS15, SCML1, FAU, EIF3E, RPL18A, EIF5A, PABPC1, NREP, ARL6IP5, PARK7, EPHX2, MZT2A, RHOF, ATOX1, RPLP1, ISG15, RPS3, CALR, AGTRAP, HACD4, NDFIP1, NPM1, CORO1A, BIRC3, IFI6, MRPS6, TAPBP, RPL34, STK17B, MT-CO1, EIF3D, RPS18, FDX1, EEF1G, RPL18, RPL21, SIRAL2, HLA-C, SERF2, STAT1, TSPAN14, SELENOH, RPS11, SELENOW, ICAM3, HLA-B, GIMAP7, PFN1, CD37, BRK1, EEF1B2, ITM2A, RETREG1, SDCCAG8, TPI1, RPL37A, PGLS, CD48, CD164, RPS16, FKBP1A, RPL13, COPZ1, SP100, HLA-E, RPS25, NICOL1, EMP3, RPL41, RPL9, SMS, PSMB8, PRKAR1A, MAGEH1, PHB2, COX6C, EEF2, CD28, GNG8, RPS13, MT-CO3, RPLP2, RPS9, MSN, RPL14, RPL13A, NCF1, IL27RA, FOXN3, ATP5MC2, HLA-A, SH3BGRL3, SMIM24, ITGAE, CD247, PDCD5, OST4, PSME2, RPL4, ARPC2, METTL9, BBLN, ARMH1, RPL32, CALM3, FXYD5, FOXP1, RPL19, CHI3L2, RPL31, RPL35A, DRAP1, EEF1A1, BACH2, HNRNPA1, RPS27A, RPL23A, ACTB, OCIAD2, VAMP8, HMGN1, EIF4B, BIN1, PTPN6, GSTK1, RPL22, ID3, CYTIP, OXNAD1, B2M, CD7, SMC4, RPL37, RPS7, RPL27, WBP1, REX1BD, TMEM123, CCR7, MIF, SCML4, ENO1, CD96, TNFRSF14, COTL1, DEF6, PDCD4, PSME1, IL6ST, RPS10, IKZF1, RPL15, RPS14, RGS10, RPL11, RPL23, RPL6, NOP53, ZYX, RPS4X, RPS29, MT-ATP6, CD2, RPS27, RPL10, GZMM, M6PR

Column: 41467_2024_51767_MOESM5_ESM.xlsx-T_apoptosis-gene
Genes (400): FUNDC2, ATP5MK, PSMA4, HSP90B1, PAK2, PSMD8, NDUFAF4, EIF4E, HNRNPA1, CIAO2B, CNIH1, EIF3A, POLR2E, CHD1, SRSF3, CCT3, TRAT1, PDIA3, SYNCRIP, EIF2S2, LDHA, REL, THOC7, EWSR1, TIMM8B, DUSP2, TUFM, CD83, SF3B2, FDX1, HSPA9, NUCLEOLIN, PRP4K, NDUFA6, FNBP1, NFKB2, SSBP2, PGAM1, ATP5MF, HNRNPR, CANX, NDUFA12, SNRPA1, NUCB2, CPSF6, PAICS, SNRNP70, NASP, XRCC6, SNRPC, RANBP1, SNU13, SLIRP, CMC2, COX7A2, RELB, CD82, TPI1, EIF4H, RPS17, RBX1, EIF5B, ANP32A, PSMB3, OSBPL8, ERH, CDC37, BTG3, BACH2, SELENOT, PPIA, EMD, PKIA, NOLC1, TMED10, CWC15, SLC3A2, ATP5MC3, ADSL, UQCRQ, BZW1, SRSF10, NDUFB4, CD200, PARK7, NHP2, SF3B6, MRPL52, VAPA, DAD1, STRAP, MRPL47, ROMO1, SSB, DDX21, ITK, NAP1L1, RILPL2, YWHAQ, SMS, TMEM123, ATXN10, OSTC, BCCIP, SERPINB9, SNRPG, UBE2D3, RBM8A, ATP5ME, MRPL20, NOL7, SEC61B, HDAC7, M6PR, PUF60, HNRNPU, ENY2, PDCD6, RBM25, NDUFA13, PSMC4, NDUFB2, CCT2, RAN, UBL5, RSL1D1, PSMD7, CAMTA1, DHRS3, ZNF706, PSMB6, ARL6IP5, COX6C, CHCHD2, HIVEP3, SYNGR2, MICOS10, SET, NDUFAF3, NME2, PTPRC, PRMT1, YME1L1, ATP5F1C, PHB1, DEK, ZC3H15, MSL3, PTPN6, BCL2A1, ATP5PF, TAPBP, FBL, LYST, RAB8B, SEC11C, FKBP1A, HSP90AB1, AKR1A1, LMBRD1, ITM2A, GADD45GIP1, PELI1, ITGAE, SEC13, OAZ1, SEC61G, HNRNPDL, TIMM13, NDFIP1, YWHAE, NUTF2, PGK1, SMARCC1, POLR2K, COX6A1, LAMTOR5, AMD1, KDM6B, SRSF2, NME1, PHF20L1, TRAF4, TXN, RBM39, RAP1A, MIEN1, RCC1, SPCS2, UFM1, HIF1A, FAM174C, PRELID1, DENR, PA2G4, EIF4G2, NDUFAB1, RRP7A, HNRNPD, SOX4, TESPA1, MAGOH, MAGEH1, ATP5MC1, COTL1, GSPT1, SELENOH, HNRNPK, FABP5, PIM3, SNRPD3, NCBP2, TDG, G3BP1, SRP72, SUB1, GTF3C6, NDUFS6, TRMT112, TPM3, SNRPB2, DNPH1, APBB1IP, CYCS, HM13, SEM1, NFKBID, JTB, BZW2, MRPL14, DGUOK, SELENOF, FKBP4, PHB2, DDX18, NDUFV2, PSMB1, GRSF1, BIRC3, XRCC5, SNRPB, EIF6, STK4, NFKBIA, PFDN2, PSMD13, UBE2F, RPL22L1, VDAC1, HNRNPA2B1, MAPRE2, HSPA5, SUMO1, TMX1, VIM, MAT2A, NR4A3, IMP3, IKZF2, HNRNPC, ANP32E, SDF2L1, SDCBP, PDIA6, C19orf53, MEA1, TCEA1, GNG5, ID2, YBX1, RNASET2, TNFRSF4, IL2RG, PRPF40A, MYL6, RBM17, RPN1, APRT, WSB1, MT-ATP6, UBE2J1, RPS26, HPRT1, RNPS1, TUBB, ENO1, PDIA4, NREP, NOP10, NR4A1, HNRNPAB, ACP1, PSME2, COX16, CPNE1, ICOS, TNFRSF1B, PRDX1, SSR3, DUSP4, DR1, SERBP1, SFPQ, SH2D2A, B3GNT2, HSPA4, RAD23B, MEAF6, LRRFIP1, CAPZA1, SSBP1, PSMA7, BCL2L11, SKP1, TRA2A, VCP, PRKAR1A, GPX4, SNRPE, NPM1, PTP4A1, PKM, MIF, BBLN, BANF1, FAM162A, MRPL4, CD74, EIF1AX, SCML1, POMP, CCT7, CREM, MRPL51, HDAC2, BUD23, NOP58, PPIB, CCT8, EIF1, PNN, CAPRIN1, CCT5, CCT4, MAP2K3, RHBDD2, ADGRE5, TNFAIP3, PCBP1, SNRPF, HMGN1, PSMA5, ABRACL, CALR, SIAH2, HSPD1, POLR2L, GTF2I, TGFBR2, EIF3I, NFATC1, LZTFL1, RBM3, TOMM5, DDX39A, EIF5A, NFE2L2, GAPDH, ILF2, HNRNPH3, COX7B, SNX9, NDUFB9, CD99, EIF4A1, PTMA, FKBP2, CD40LG, C1QBP, ARMH1, IL21R, RNF19A, ARID4B, CCT6A, HNRNPM, PSMA6, SEC62, HNRNPA3, NDUFB6, PPA1, SNRPD1, NINJ1, ALDOA, METAP2, ARPC2, EIF3J, GADD45B, LSM7, NFKB1, ILF3

Column: 41467_2024_51767_MOESM5_ESM.xlsx-T_proliferating-gene
Genes (679): IFITM1, LMNB1, FARSA, RPL12, EZH2, SRSF2, MTCH2, KIF15, SUN2, ATP5MC1, UBE2T, CORO1A, CCL5, NDUFV2, RPS19, SELENOW, MAP2K1, CD28, FBL, EEF1G, ATAD2, GSS, CENPK, HAX1, UBE2L6, MZT2B, DEK, BOLA3, MTHFD2, ELAVL1, UBE2C, SNRPC, ZNHIT3, MIS18BP1, HPGD, CHEK1, ANP32B, HMOX2, IFITM2, ASPM, PHB2, NDUFB11, ID3, SERBP1, CDC45, ODC1, FEN1, RASSF1, TMEM258, PITPNC1, NDUFS8, POLE3, CHI3L2, GIMAP1, GNG5, RPA2, DUT, BRCA2, ATAD5, CLNS1A, POLD2, SNRPD1, HINT1, DNAJC9, EIF4A3, PSMG1, BIRC5, RPS14, SLBP, SNRPE, GPX4, RNPS1, PKM, ALDOA, CSE1L, NCAPG2, NFKBIA, ABCE1, GAPDH, PLAC8, NDUFC2, C12orf75, RPL37A, CCT8, HAUS4, FAM111A, EBP, BANF1, MRPS6, ACTN4, C21orf58, RAD51AP1, FIRRM, ATOX1, SGO2, STK17A, FABP5, H2AC13, FANCI, SUMO3, OAS1, CENPX, NME4, MND1, RMI2, PARK7, IMPDH2, H2AZ2, ANAPC11, UBA2, SLC25A3, RAD51C, SH3KBP1, VRK1, PSMB2, RPS18, NR4A2, RRM2, RANBP1, GNL3, EBNA1BP2, PPM1G, STMN1, DBI, NUP37, PSMA2, DHFR, NONO, RPS25, CDK2, SMC1A, S100A6, OCIAD2, POMP, GNAS, ATP6V0E2, TOMM40, TIMM8B, CDCA8, PFN1, PSMA7, GGH, CDCA2, CTSC, RRP7A, CDCA4, TESC, CKS1B, PNP, B2M, SAMSN1, YIF1B, MTHFD1, LGALS1, H2AX, ETHE1, FBXO5, H1-5, SNRPB, EIF2S2, PCNA, SNRPA1, MCTS1, EEF1B2, CAP1, ILF2, RPL9, TIMM23, PFKL, PTMA, RAN, XRCC5, PEBP1, NCAPG, VDAC1, NME1, MRPL3, DENND2D, MX1, DAZAP1, CLSPN, MRPL37, YWHAB, RPL27, COTL1, ATP5MC3, XRCC6, PSMB8, PDCD5, RPS8, CKLF, RPS15A, PLK1, PSMC3, TUBB, NDC80, CDCA5, NABP2, DYNLT2B, DDX39A, RUVBL1, RACGAP1, GIMAP7, LDHA, GYPC, S100A10, PHB1, CENPH, TROAP, CD5, CCNB1, HNRNPF, RPS17, RPS12, REEP5, NAP1L1, RPL13A, LIMS2, TFDP1, UQCRQ, CCDC34, RBX1, SH2D2A, NUCLEOLIN, EMP3, AURKB, ITGB3BP, NCAPH, CARHSP1, DSN1, UHRF1, COX6C, ARPC5L, CBFB, RPS24, RPS20, YWHAQ, NUDC, TYMS, MEA1, CALM1, TMPO, CLEC2B, STIP1, GSTP1, CAPG, IGFBP2, DCPS, CALM3, CCT5, MELK, LY6E, PRMT1, CCNB2, CYB5R3, SSRP1, KDSR, YEATS4, KIF2C, RPS6, MCM4, RPL37, RHEB, COX8A, CDKN3, RPLP0, RPL18A, CENPE, RPL36A, HLA-A, RPL32, CCR7, AKR1B1, H2AC14, MZT1, KIF23, CIP2A, PDIA6, MIF, NHP2, SMS, NUDT1, PSMD14, MICOS10, NAA50, SLC43A3, SAE1, RALY, RPA3, CYBA, CCNA2, ATIC, VIM, SLC25A11, PHGDH, ACYP1, CHCHD2, CCT7, MCM7, SHMT2, S100A4, PPIF, MCM3, RPL7A, SRGN, GTSE1, PSMD8, NHERF1, PRIM2, RAD54L, RPL3, RPLP1, CYB5B, RNASEH2A, BLOC1S1, RPSA, CCDC167, SNRPG, EIF2AK2, RNF187, DNPH1, SUMO2, STAT1, RPL29, AKR1A1, YBX1, ZWINT, AP1S2, HMGB2, IFT25, CRIP1, ACTB, MRPL13, SNRNP25, RFC4, OIP5, NSD2, ANP32E, PRDX3, ISG15, SLC25A5, PPDPF, RPS9, RPL10A, RNASEH2C, ARL6IP1, PKMYT1, RCAN3, CHAF1A, PRELID1, CKS2, HPRT1, TOMM5, RPA1, MBP, UQCRH, DTL, ARPC2, MAD2L1, DKC1, IL32, RSL1D1, TPX2, DGCR6L, LAGE3, NOP58, NDUFB6, CDC20, RPS16, PA2G4, GOT2, HMGB1, RPS3, SCCPDH, PCLAF, CALR, ITM2A, RFC2, RPS5, KIF20B, MACROH2A1, PIK3R1, SH3BGRL3, RPL35, MTFP1, MAGOH, ROMO1, APEX1, EIF3I, CNIH4, GMPS, CDC6, PTTG1, RBBP7, CYRIB, RPLP2, DDB2, ECHS1, TPR, CD6, NUSAP1, PITHD1, PLAAT4, NPM1, COX5A, GZMM, CEP78, RPL22, GGCT, MCM2, DYNLT1, MIS18A, MKI67, SLC25A1, EIF3L, RPL13, STAT5A, HMGA1, SMC2, LYAR, H4C3, PSMC5, ADI1, MCM6, C1QBP, CREM, SVIP, CKAP5, CIB1, ELOB, HNRNPA1, WDR76, IPO7, GNPDA1, SET, TMSB10, PHF19, BCL2L12, USP1, TUBG1, UQCC2, FDPS, HLA-B, RPS2, UNG, TUBA4A, RPL39, RPL41, HNRNPA2B1, EIF6, RPL26, GPI, CENPF, EIF5A, CMC2, ACAA2, CENPM, RPL4, SSBP1, KPNB1, CDT1, NDUFB2, TRAP1, ANAPC15, NR2C2AP, TAP1, ACOT7, TXN2, ERH, LIG1, CNN2, ENO1, SUB1, HNRNPAB, RFC3, PGK1, IDH2, ATP5MJ, CSK, GBP2, MLH1, PSME2, NDFIP1, PSME1, AHCY, ANXA5, TEX264, AP2S1, JPT1, MRPS35, BIN1, ATP1A1, RPL38, TOP2A, MRPS25, HSPA9, HMGN2, PGAM1, BRCA1, IFI6, CSTB, IRF1, HLA-C, CFL1, TUBA1C, CORO1B, DNMT1, SIRPG, PSMB9, XPNPEP1, DYNC2I2, DLGAP5, LITAF, CD44, GMNN, CDCA7, TUFM, MT2A, RPS15, RPL28, POLR2E, PSMA4, CSRP1, SPDL1, IL7R, SNRPA, ADSL, RPL19, SNRPD3, SELENOH, SKA2, TPI1, ARRB2, NUDT21, DCTPP1, MXD3, TXNDC12, POLR2L, CDK4, LSM4, GCHFR, ZYX, POLA2, CDK1, RPS23, NUF2, TUBA1B, ITGB1BP1, RFC5, RGS1, RPS29, GIMAP4, LIMS1, SNRPD2, HELLS, PXMP2, GLRX3, NUTF2, VDAC3, GINS2, RPS26, PDAP1, GSTK1, NOLC1, ORC6, MRPS16, HMGN1, PSMB10, SPC25, CCT3, KIF2A, TMEM14C, PRPF19, FKBP1A, MTLN, MCM5, MRPL51, DBNDD2, ASF1B, MSH2, PPP5C, LSM3, PDCL3, UBA52, GAMT, CENPN, PIM3, TACC3, ABRACL, POLR3K, HJURP, ZNF331, PRKDC, NUCKS1, ARPC1B, TPM4, RPL23A, ARL6IP6, RPL21, AKR7A2, LDHB, CENPU, GLO1, MAD2L2, TMEM109, KNL1, TK1, AK2, PPIA, CENPW, LSM5, MRPS12, PPIH, CMC1, CCT6A, NME2, PAICS, FXYD5, CLEC2D, SGO1, MDH1, NRM, ACTN1, RPL39L, EEF1E1, YIPF5, HAT1, H2AZ1, MZT2A, HP1BP3, CDC25B, CD27, LSP1, CYTIP, RPL27A, PPA1, CNIH1, SHMT1, KIF22, ATP5MF, KDELR2, CBX1, RPS4X, RPL14, RPL8, IER3IP1, RPUSD3, SDF2L1, PABPC4, RAD21, MRPL11, MSH6, RPS21, MAGOHB, CNTRL, RRM1, SOD1, TMEM106C, HMGB3, NDUFA6, ELOC, PPP1CA, PLSCR1, SMC4, TCF19, AP1M1, TUBB4B, SARNP, CKAP2L, RPL36, TPM3, DTYMK, NASP, PGD, SNRPF, BUB3, KIFC1, MYL6, KPNA2
